Paper: PMC8567312 (part 2 of 3)
Gene lists read by software from the paper's tables and supplementary files (Rummagene). Names were converted to human gene symbols, whatever the organism studied; row order is not kept.

Column: mmc2.xls-Tab_1-Unnamed_7
Genes (2297): SARM1, TOGARAM2, ENOPH1, TVP23B, SLC22A10, KLK10, SCN1B, CRTC2, YWHAE, NAA20, ZSCAN12, REL, GRID2IP, FERMT1, CYB561D2, SNX18, EDN2, PKHD1, MRPS22, KIF18B, ARL11, IL17REL, CA5A, TROAP, NDUFS2, EIF2S2, ANKRD33, ACSS3, LDB2, CLEC1B, PRDX5, CPT1C, GMPS, TECR, SLC7A4, SSBP2, ARHGEF39, BCAP29, EIF4A3, BRD8, SLC25A52, NOMO1, COPS4, FASTKD2, BOLA3, PDZD9, SHCBP1, WDCP, NID1, IFNA13, MAPK12, SNX25, PRAMEF6, PSME3, TAS1R1, HMGB2, SLC43A1, GLE1, DDIT3, KIRREL1, DDIAS, CFAP65, CEP55, H2BC3, GLIS2, IRGQ, PSME4, MEA1, COL5A3, HPF1, GPSM1, FGF5, HCRTR1, RGL2, LATS2, MARCKS, COMMD8, MASP2, XKR4, IGFBP4, PNPLA8, ZSCAN5A, MVP, SQSTM1, ICA1, ANXA1, XCR1, HOXB13, PAPLN, POC5, NFASC, KCNG2, ERAL1, SMARCAD1, CWF19L2, DNMT3B, SIM1, TEX14, COX10, MKKS, THRB, ADAM2, RABEP1, PLCG2, CPSF2, MS4A4E, KBTBD7, CLEC2B, PRR4, LY6G6C, TRPM5, PLCH1, BUB1, PLEKHG7, FANCI, PDLIM4, GPR22, STRA8, CIMIP2A, RB1CC1, NSF, DACH1, CHEK1, TIMM21, TC2N, NCAPH, PUS7L, BCL6, BIRC3, RRP15, CTSL, SPC25, WSB1, IDI1, FIGNL1, FBXO24, SUCLG2, NTRK3, ACAD9, B4GALT4, CLPTM1L, SERBP1, ZIC4, DNMT1, KLF9, IWS1, CSNK1D, IKBKE, TRIM54, KCND3, GATA3, USP17L11, NFATC4, USP28, HMGN2, CBX7, KLF5, STX11, PRIM1, GALNT18, CENPE, ASTN2, ZNF41, EYS, STAC, PNRC1, CCT3, SLC6A4, STIMATE, TOMM70, USP37, CPNE8, ATAD5, GAGE1, TNNT3, AHCY, CYC1, CYTL1, SNX32, CACNB2, DNAAF1, EXTL3, IGSF1, LAMA3, RIC3, MRPL12, TRPV3, FKBP6, SUSD6, DAO, MXRA5, TBC1D25, TIAM1, EMP3, CCDC34, USP1, CEP83, DHX34, PDE1C, DZIP1, CD164, FABP5, AKAP6, CCNB1, ST6GALNAC5, FOXN2, RRBP1, CTPS1, PLPPR3, ACP2, CHST10, FOSL1, PLK4, NCDN, MCOLN3, EVX2, CPSF4L, KIF2C, GLDN, EGFR, ZNF518B, TIMELESS, PKD1L2, GRWD1, RAB10, TP53INP1, ZNF385C, BUB1B, NDUFA12, LDHB, MTX2, C21orf91, FGFRL1, CCDC88A, ADSL, MELK, CYTH3, ARRDC3, TNFRSF13C, WDHD1, STAB2, STXBP4, C4BPB, ALKBH8, CHADL, SRSF6, SRGAP2, H1-5, PRKDC, OBSCN, SACK1F, MANEAL, ARPC1A, COPZ1, PREX2, TPI1, ZBTB21, CCSER1, MT-ATP6, CLIC5, RANBP1, ANKHD1-EIF4EBP3, IPO7, KDM6B, PRMT3, ALDH1A3, CCT8, HNRNPF, PDCD6IP, H2BC13, NUF2, VDAC3, FRMPD4, CHD7, SLC66A2, PER1, SMPD3, ZFP36L1, LDLR, DNAJB1, PAXBP1, CCDC18, LDB3, EVC, C9orf152, SLC44A3, GINS2, GPRASP1, CYP3A5, OPTN, SEMA5A, HPSE2, NR6A1, TTF2, MITF, MPIG6B, VAMP8, DNAJA4, FGF18, SPRY1, ITGA4, EPHX1, CLEC2L, DDX55, NFXL1, GNA14, IFITM10, TTC21A, ZC3H12A, GOLGA6L22, UBE2C, SLC9A7, RASGRF2, C17orf107, STX7, SLC14A2, GRIN3A, SLC45A4, MSANTD1, CBX5, TRIM74, MAP3K9, ZNF628, PUM3, MEGF9, ALDH9A1, TRIP11, SALL3, CDC45, OTUB2, PASK, KYNU, RASA4, NFKBID, F5, MS4A15, TYMS, SCP2, LIF, CHID1, CLU, NEK4, STIL, HLA-DRB4, FAM217B, CLNS1A, SLC25A27, STK32A, CRISPLD1, SIGMAR1, TPX2, GJA3, SPINK9, ADD3, GPR152, RIPK2, PROX1, ARHGEF28, STOML2, NEK2, GRIK4, USP35, SRM, RPS26, ZFP36L2, TNP2, TMTC3, EMC8, ACADM, SCHIP1, LIG1, CDCA3, ENAH, ZNF345, FGF11, FSCN3, FAXC, KIRREL2, MATN1, SETD7, CMTR2, NDUFAB1, IQGAP3, GLIS1, ADCY2, HMGA1, CDH23, HK3, ZBTB6, RIDA, RNF145, BPIFB1, DRAM2, H2AX, HASPIN, APOBR, FOXRED1, ARL8A, SHMT1, CPAP, SORBS2, INSRR, AKAP11, CDC123, FGFBP2, NEU4, TXNDC17, CHIA, ARHGEF10L, TTC13, ZNF90, SP6, PCDH9, PKP4, DDI2, ERVW-1, CDCA2, ZW10, MRPL21, KEL, NMRAL1, PPP1R3A, SKA2, IFNL4, PRKCH, LRCH1, GOLM1, PLEKHN1, THOC3, MILR1, E2F7, EXOSC8, CASP8AP2, NR2F2, PM20D2, TGM6, PLEKHS1, GTF3C5, FFAR1, BEAN1, DCSTAMP, SASH3, GGA2, NPIPB6, SCARB1, SNAPC3, NDUFA8, CEP295, SPTBN4, CFHR3, ORC1, RRM2, GFOD1, H2AC12, NACAD, BLM, TERT, SHE, COBL, ANP32E, GTPBP1, SIDT2, TICRR, OR2A14, MCM6, ANKDD1A, API5, ABCA2, DDIT4, TCHP, KRT13, HLA-A, RPUSD2, TTC27, RBM28, MYH7, SPIN4, TMEM45A, NPDC1, KIAA1328, NUDC, AGK, SLC35E1, GRIN3B, DNAH9, MUC6, JDP2, RPS13, AMY1A, RBM45, TESC, WDR64, HSPA8, PGP, GADD45B, H3C3, KLF13, GNAL, H2BC11, INPP4B, HDAC5, FPGT, FBXO33, SGPP2, DYNLT5, MSANTD2, TFE3, MAFF, SLC1A7, ADGRG6, ERCC6L, MAT2A, ZNF19, TOP2A, AURKB, R3HDM4, BCR, METTL17, FAM43A, RBBP4, MS4A6A, KLHL29, CX3CL1, SH2D3A, BOLA2, ARRDC2, BAG6, HSPA1B, AGAP5, TPH2, FAAH, CDH2, WDR76, ARHGAP8, PHF14, EEPD1, TIPIN, SNRNP48, NXF2B, CPN2, MAFA, AVEN, SUSD3, GSTO2, MCM5, LMOD2, FIG4, RIBC2, SLC15A2, NECTIN4, JSRP1, CHIT1, LDHD, DHH, PTPRC, PHAX, ECHDC1, MYLK, ELFN2, ACOT1, TIMMDC1, B3GALNT1, MSRB3, SCO1, SDK1, ZNF239, FAM204A, CARNS1, ZNF556, AVP, SLC23A1, NECAP1, OPN1MW3, METTL15, LBX1, VWA2, DENND5A, PPIA, CTU2, HLA-DQB1, CHAF1A, SOD2, TNS3, NOL8, ST8SIA3, XDH, PCNX2, ANTXR1, BDP1, ALG10, RAN, PGRMC1, NFKBIE, SQLE, LRP1B, SLC35F3, COLGALT2, ARHGEF6, DCLRE1A, DOC2A, MTURN, TRMT6, UBA2, MSH6, PTPN7, NYNRIN, DPF1, CHRM4, ZNF467, CEP152, PCARE, MNS1, HAPSTR1, SLC67A1, PREPL, TMPRSS13, KCNA4, KCNG4, PALB2, CHCHD1, SCRIB, ABHD12B, EREG, GMNN, ARID5A, TIMM8B, CBX4, DDX3Y, PCDHB2, ADGRE5, ZNF540, VPS29, MIF, CD83, TBCC, WDR72, RGS9, MIDEAS, SFMBT1, FRK, COX7C, STK39, KCNJ6, CDT1, ACR, RP1L1, MRPL48, NOTCH4, ANKS4B, STMN1, FBXO45, ASPM, DDX1, IER3, ACTL6A, BICDL2, SOAT2, RUMY4, CLEC19A, ALMS1, MRPL1, TOMM40, MEX3C, COLGALT1, RIPPLY1, SALL1, ANO2, SUN2, PSG7, TAF1B, FLT3, AHSA1, CLN6, PLXDC2, TRH, LAD1, DNPH1, MMP16, MRPS6, ROR1, SPSB1, TAF1A, TRIB1, MED31, DMKN, EEIG1, MGP, GULP1, ASCC3, MRFAP1L1, ZNF367, FBLN2, NCAPD2, IZUMO1, MYEOV, FH, PPP1R14A, VANGL1, GLO1, TRIM27, MRPL19, WDR49, MAPK1, PDCD1, RRS1, DMBT1, DYNLL1, ITGB1BP1, UBLCP1, RPL22L1, PUS7, HLA-DRB1, COA6, BTBD19, ANXA8, CACNA1E, FCGBP, PRR14L, HIP1R, KIF20A, VPS33A, REM2, C5AR2, CRHBP, CD209, ENO2, OGDHL, TAMALIN, TMEM132A, NALF2, ABO, TTN, KLHDC7A, SCN10A, CLSPN, PTPRE, BCL3, GDI2, NR4A2, CIAO2A, BRD2, SEMA3B, MTHFD1, CALCRL, F12, DAZL, MAGOHB, BTNL9, DSC2, NUDCD1, SLC38A6, TOMM5, TCP11L2, PSMD14, OXSR1, MLF2, FKBP4, GPR3, HSP90AA1, DDR2, TMEM35A, TEDC1, TMEM184C, RYBP, DUSP12, MRS2, GPR156, NRP2, ZDHHC20, MRC2, ADAT2, DNAH3, AFG2A, DDX11, PIK3IP1, UPB1, GCNT3, TEK, POLA1, CHLSN, ARHGAP27, CFAP90, H1-1, MRPS34, H3C7, SCRT2, ARHGEF2, NCKIPSD, POLR1B, NRGN, SOCS1, SNRPE, HAUS7, GADD45G, CARD19, SCAND3, PAICS, ABCE1, PRKG2, IFITM5, AMER3, FOXD4L5, MAD2L1, COX7A1, SMC2, ANK2, TRIM71, DLAT, CENPF, SYTL2, FANCD2, DHFR, GNG3, LARS1, FZD1, IRF1, CDKN2D, LSM6, SLC12A8, ANKRD28, CCT5, CHRND, HEPHL1, RAB11FIP1, CLCN3, FCN3, ADGRG3, HSPA2, ZDHHC2, ATP9A, NCAPG2, CEP78, LINGO3, KDELR3, LIPF, H3C15, NEMP1, CDCA7L, AHNAK, RAPGEF6, TCEAL2, RPS4Y1, VRK1, SGO1, LAMB3, CENPW, SEMA4C, RET, GRIK2, SLC17A7, LAT2, FUT5, LGALS3BP, RBBP8, TRPM6, ATP1B2, MNT, TSPAN18, BIRC5, RND1, CXCR4, TBC1D8, SUCLA2, LDLRAP1, PTMS, NR2F1, DUX4, IRAK2, CALU, CD93, MRPL13, MTOR, H2AC4, ZNF691, FAM9A, CNST, PAQR5, MYBPC3, RPAP3, MTIF2, UTP20, SHH, AMMECR1, LSMEM2, ADK, PREP, RMI1, GOLGA6L4, PLEKHG3, FANCE, MMS22L, TENM1, RESF1, FBN2, ZSWIM2, BCL2, ZGRF1, HEXIM1, CD151, AMZ1, PON2, CDK1, PIGL, SEMA3C, DHCR24, GTF2A2, CTSW, USP9Y, RGS10, TP53INP2, TTC39A, CADPS, JPT2, CCNI2, IGFBP2, CCNO, CSE1L, PLBD2, TENM4, CABP1, LMNA, TLL1, SNRPD1, DNA2, IGFBP5, TUBB, MTHFR, NTHL1, CETN3, CTSC, AREG, NFIX, PITPNB, BAIAP3, MPDZ, NSUN5, MAB21L3, CIMAP1A, THYN1, NAA50, LYVE1, RGS8, FAM111A, CACNA1B, WDR36, ROCK2, FLT4, CDC6, HSPE1, HLA-C, ACAN, MINDY3, RGS11, ANO9, FAM9C, AK2, GPR84, MED7, PRDX4, PRRX1, CHST12, H3C8, ZDHHC11, BTG2, SLC28A2, ABHD10, CDCA7, ARC, EPB41L1, GTF2H2, CYYR1, PKP1, MACIR, PNOC, FAM185A, DCDC1, TRIM73, EGFL7, ZNF229, TBCA, ADGRB2, DPY19L3, TTC16, ACE2, C2orf78, ENPP6, MUC20, PRPF31, TNNT2, TYW5, FRMD1, GARIN1A, ANKRD42, BACH2, DYNC2I2, LYAR, ATP2B3, SPOP, CHORDC1, LIPH, HLA-B, IGF2BP1, ZNF394, AASS, SLC1A1, LILRA6, CA5B, PTPRH, SNRPD3, DNAJC15, PCSK9, TRHDE, C6orf47, TMPO, DCK, RBP1, CFI, UNG, SMG5, SELENOH, TMEM132B, CAMK4, WDR27, LOC102724159, KNSTRN, FAM3C, TAPT1, FOXM1, NMUR2, ATP2B2, PIRT, HPS3, KCNJ9, HDDC2, TACC2, ETFA, DLEC1, HELB, UBAP1L, SPARCL1, CCDC86, GUF1, LITAF, CDCA4, TMCO5A, CALML4, TCF7, NFKBIA, MEF2D, TCHH, MPHOSPH10, WIPF3, COL20A1, PCLAF, COL23A1, EHD3, PSMC3IP, PLEKHM1, ALX4, SAE1, SUMO2, TMEM255A, ZNHIT6, C5orf34, MPHOSPH6, SGIP1, PANX2, F2, GPR132, ZAP70, KRT77, DLK1, SERPINH1, MYO1F, IYD, HDAC1, PPP5C, CES3, ZNF785, TIE1, KIF20B, CCDC152, CDKN1C, RITA1, PIGW, FAM135A, MLPH, LILRB5, PROC, AMDHD1, NUTF2, PANK3, GLRB, TSPOAP1, POTEI, INPP5F, PRDX3, UQCC2, WDR12, SBDS, SRSF7, F10, KNL1, PTK6, OTUD3, PLVAP, PWP1, CCNJ, ERF, RNF10, PGBD5, C10orf105, CCT4, TFDP1, CCNB2, SPCS2, LSAMP, CACYBP, MTMR9, AK7, KIF26A, FRY, CD82, SFXN4, NUP188, CWC27, RNF13, MTHFS, PLAAT4, PTAFR, TCF19, PPCS, PLA2G4F, ARHGAP19, CYP39A1, LOC389831, SUPT16H, DDAH2, KNOP1, TNFAIP3, ASPG, NLRP8, ECM1, POT1, IQCN, OSTC, APC, CCDC9B, CD226, SHROOM3, WNT10A, RUNX2, CACNA2D3, BAZ1B, LMBR1L, FAM117A, LACTBL1, ATR, FGFR1, KIF14, AZIN2, SECTM1, MSH5, GBP2, CAMK2A, SLC4A5, EFCAB12, MARF1, SHROOM1, PRAMEF1, DPY19L4, ESD, PDE1B, ADGRD1, RGL1, ZNF197, DNASE1L3, ZNF518A, ADGRG5, NTS, NR2E3, H2BC14, DLGAP5, FITM1, SLC2A4RG, TTC7A, LSM4, KCNK7, MYCN, RRP12, NASP, ADGRA2, KCNC4, PAPPA, SCN4B, SLC17A1, MAPKAPK2, LAG3, FBRS, SHC4, HR, MYC, ACTR2, CLEC11A, QTRT2, AKR1C3, TCF23, NDUFAF7, CENPP, HSPD1, NFE2L3, POU2AF1, C5orf24, NOC3L, COPS3, KIF12, PDIA4, MRPL52, ITIH5, CXorf65, NR2E1, ITGAD, ZDHHC15, PLD4, ABCC6, SPSB2, CIBAR1, GOLGA6L6, FCN1, MGAT4C, CCDC187, CCL4, CNIH1, ST3GAL1, H2AC21, DUOX2, CYTH1, INHBE, ABCA13, CHST11, MCHR2, WTIP, ACAA2, NFATC1, ZNF492, PLK1, NTRK2, C5orf58, SHC2, BANF1, JADE1, PROCR, ARHGAP10, MTMR10, DIXDC1, SEC14L6, MDK, ZFYVE28, VAPB, ALOX12B, MAK16, MRPS23, MACROH2A2, ASF1B, CD36, PRAG1, VCX, GADL1, MAPK13, PDE4B, TMEM26, GGCT, PSG3, FAM171A1, ANPEP, PGAM1, TMEM70, NIFK, PPARD, MAP3K8, RPL3L, EPRS1, PTPRB, SVOP, SLC29A4, PPP2R5B, SMS, RELA, RILPL2, SAPCD2, TMEM178B, PRR15, SSTR2, THEMIS2, FREM1, WDR86, HSPE1-MOB4, PPM1J, DEPDC1, SCN3B, FBXO4, CCDC138, MGA, SF1, HFM1, SSH3, KBTBD8, SUSD2, DDX31, CT45A5, PMS1, ESF1, NEFH, CDCA5, NFIA, STAU2, RIMBP2, SEC11A, ATP5MK, RAD23B, EED, C1QBP, HELZ2, TUBB4B, MGAT4B, NEGR1, PYCARD, OSM, ARAP3, GTF3C6, TRIM72, WDR91, HS2ST1, HBG2, SOX5, ANO1, ADISSP, GALNT7, CATSPERG, ESYT3, IMPDH1, RALB, SERTAD2, DCDC2, CLEC4M, DSN1, FAP, STK17B, FCN2, FNDC11, TSHR, C18orf54, PPIL1, APEX1, TRIM8, SYT12, INSYN1, ABRACL, MYH2, GIMAP6, MTFR1, RASGRF1, PPIAL4G, TLCD2, INHBC, CKAP2L, IRF2BP2, GNAO1, NOMO2, POLA2, MRC1, KIF15, TTK, AGR2, NPHS1, PDP2, FARSB, BTN1A1, SNX5, GPAT4, CEP170B, COQ5, NUP107, RFC3, GLIPR1L2, STARD9, SLC5A8, CILP2, FAM107A, GNPDA1, EMX2, PTGS1, KIF11, RBL1, OGFOD1, SPON2, GDF9, FOXA1, CNR1, DSCAML1, PEDS1-UBE2V1, OIT3, IFT52, KIF23, CCDC137, GPRC5A, UMODL1, ZBED8, XYLB, KCNE3, ANLN, ASTL, CADM2, PTCHD1, CSTF1, DNAJB5, HLA-DQA1, TENT5C, SELP, LMAN2L, KNTC1, RFC4, RPEL1, RAD51AP1, TSR1, PTER, COA3, CYREN, LILRB3, PCDH19, CCDC141, IDH2, CLTA, NFE2L2, RXFP4, H3-3A, SAMD4A, ZBTB20, CENPH, CTHRC1, TMEM198, CCNA2, FKBP10, SIK3, CDK5R2, NOLC1, PNP, HTR4, PPP3CB, MCM2, C9orf40, HLA-DMB, VAMP3, MUC3A, CNTLN, TRMT1L, POU2AF3, GFUS, PAQR4, HAUS4, CHRM1, SH2D5, ZNF703, LRFN2, ESRRG, IPO9, LOXHD1, ZNF146, PRR19, UHRF1, KCNH8, KIFC1, A1BG, TMEM237, ABCA6, RAD51, H2AC14, FN3KRP, CIT, CHRNA5, ABTB3, ELMOD2, KCNK4, SPATA31G1, TTLL12, PHACTR4, PIBF1, AADAT, POLR2G, BRCA1, CEP43, ATG4C, DSCC1, PDHB, GNA15, LMNB1, PRB2, H3C14, ZNF92, SERTAD4, SSR3, GABRA4, ARL4C, RS1, SMC3, GCNA, SYPL2, SBF1, ACIN1, TRABD, HIVEP1, VWA3B, LRRN1, DRC7, SPC24, H4C1, KIF5A, SLC29A1, TAC4, RBM11, UGT8, KCNC2, RRM1, H2AZ1, SMC1A, NRXN3, SNTB1, FAT2, DUSP6, PROM1, LZTS3, SLC1A6, CTCFL, FOXD4L6, GNPNAT1, STX1B, MECR, PPP1R8, ELAPOR1, COQ9, APOL3, CDC25A, NAP1L2, TRIM63, HTR3E, METRNL, FANCB, GART, STIMATE-MUSTN1, LRCOL1, GPR137C, JCAD, URI1, TMEM88, FHL1, TGIF1, ENC1, EBAG9, GP1BB, FANCM, ADAMTS20, MTF1, RBFOX3, LMNTD1, CFAP298, TUBB3, ATP10B, PKM, SOCS2, ZDHHC6, LRRC40, SKA3, LILRB2, CCNF, MCCC2, ENDOU, WDR3, GALNT13, FBXO5, JAM3, PSMA5, AUNIP, UBALD2, NCAPG, C1orf116, TRMT5, SDCBP2, PBXIP1, IGSF3, LEO1, ADAMTSL3, C3orf80, WNT4, TSPYL2, PCYT1B, APOBEC2, GABRB3, TAF4, RGPD1, MGAM, PIGC, WNT7A, POLD1, TCTN3, VCAN, PLXNB1, MFAP1, ZWINT, SNRPF, MYH1, TTLL4, GOLGA6D, CEACAM5, TMEM263, CPXM2, HNRNPA2B1, ARMCX3, CRYBA2, STRC, TIMP3, PPME1, CDCA8, SNRPB2, KLHL40, HSPA4, ZNF346, MRPL15, ITPRIPL1, ESRP2, TMPRSS9, HSPH1, PDE11A, ZNF774, CALB1, PLCB3, GOLGA6L10, PPM1G, NEK6, RAPGEF2, STXBP6, PTPRD, FCGR3B, ATP5MJ, HES2, IGFN1, NME1, MAFK, LYZ, TNFRSF13B, LPCAT1, CRISP3, BUB3, RNF148, TRPS1, PDE4C, GRM7, CIROZ, FRAS1, TAF15, HYPK, ZNF350, PTTG1, UBE2T, MAP2, CHRNA2, TUBG1, SERPINE1, ARPC4, PHF1, HGD, FBXO22, CCDC136, NUSAP1, LRIF1, ELOVL1, ACKR5, TMED3, IPO5, ZCCHC9, MCM4, HSD17B4, IL15, ARSI, TRIP13, NKAPD1, ICMT, TRMT112, SLC8A1, GRM8, TRMT10A, ASB10, KIF4A, DGKA, TIPE3, GHRH, HTR3C, HJURP, RIT1, FKBP3, WASHC2A, AGBL3, OR10W1, NNMT, ULK1, SFXN3, KCTD19, SLC30A3, GPR176, GPBAR1, NDRG1, CIP2A, MAGEF1, MCM10, RAB7B, RARA, PAPOLG, FGF13, IQSEC2, DNAJC9, PLCB2, CLK3, PTGES3, CA14, REXO1, VPS72, E2F6, ALK, SPATA21, SNRPG, ZNF484, DUT, TELO2, CATSPERH, MAFB, SNPH, EMILIN1, SLC26A6, DAB2, SCN2B, LRPPRC, H4C9, DOK6, YEATS4, RAX, AMN, SLC4A7, NOS3, TYROBP, CENPK, CSMD1, CLIC2, IFNLR1, SNRPC, GPR68, MEGF10, ARHGAP11A, CDC7, PLA2G2F, ALPG, GRK5, HBD, PRR23E, WWC2, MT-ATP8, SKI, IL2RG, XAGE1B, TTI1, JAML, COTL1, GSTO1, SKP2, HNF4A, ABCC8, RELB, ATRNL1, CCNP, NFKB2, PHEX, RASEF, CTSH, URB1, PCSK5, KLHL35, MRPL42, INCENP, SEC61G, TRPM3, RGS13, NOX4, MYBL2, UNC80, PGGHG, CENPO, ID2, INSIG1, MED12L, PIM3, CHN2, NR4A3, KHNYN, PLEKHG6, ZNF473, BLOC1S6, MRPS26, SPDL1, CKAP2, WDR4, UBXN10, HSD17B2, ALDH1L1, MAFG, MSH2, RAPGEF4, SCIN, PABPN1L, CYTIP, PJVK, ACTN3, ATP1A4, KLHL8, KLF4, GINS1, SMTN, GABRA2, OSTF1, CCDC83, DCANP1, MRPL17, SLC8A3, IFT70A, RLBP1, ITGA11, NOSTRIN, MYCBP, MCM8, ADH5, CAPN6, MKS1, KDR, MRPL51, PGA3, CDKN1B, SMIM3, CD84, SF3B3, GIMAP8, MOCOS, MAPT, OBI1, ZBTB4, MCOLN1, FUT2, ZMAT4, FOSL2, TMBIM1, TNNI2, PSMA4, GPC5, PDZD4, GOLGA8G, HSPA1A, LRRK1, HABP2, RPE, TMEM214, NDC1, MIPOL1, ZNF845, CFAP58, CASP3, OXCT2, EDEM1, SSRP1, KLF10, GSTM1, LAMC2, TGM4, ODC1, FBXO2, PRB3, PAGR1, LGALS9C, ZNF185, GTF2E1, COBLL1, HUNK, PEAK3, KIAA1614, SYTL3, CYP4F3, DELE1, KCNV1, CTDP1, GLI1, GEMIN5, PRR14, ZNF587B, PAK1IP1, KIF24, NOX5, CTRC, EXOSC9, ZNF331, RPA2, ELF3, TMEM245, FCF1, ARK2C, TMEM184A, E2F8, IARS1, SPSB4, PLCD3, PDIA6, LPL, CCL14, KCNA3, NPL, SMARCD3, TIPE2, RBM38, PLTP, SNRNP25, DIMT1, SRFBP1, MRPL18, MUC5B, CALM2, CCT7, SPAG5, UBE2D4, CDON, UMPS, FARSA, IPO13, TADA2A, PERM1, ASB4, RAB11FIP4, H4C4, CEBPB, POU3F4, PHF12, POC1A, CCT6A, ZMYND19, HGH1, TRIM64B, MCMBP, SPIB, PSRC1, WDR11, ANGEL1, RB1, FADS3, ZNF503, ASPDH, SERTAD3, PARS2, H3C6, VLDLR, MND1, MYBPC1, HEATR1, TLX1, CHTF18, SMC6, SH2D4B, SDK2, FTO, C1QTNF4, ATP7B, PDSS1, EPB41L2, GNL3, CEP72, IFI27, C12orf75, TEX261, SLC45A2, MICALL2, TRIM26, PLPP2, PIP4K2B, ZNF534, GPR37L1, PLEKHH1, MEST, NEXMIF, C6orf141, HMMR, ZNF485, NUP205, PIM2, RECQL4, HTR1F, MRPL35, MXD4, PPL, TRIM9, HSPA6, UGT3A1, CEP250, APOL4, MLH1, DNAAF10, AKR1A1, RSPH4A, PLEKHH3, NTPCR, TFAM, MCM7, LRRC8A, NUCLEOLIN, HBA2, PTPRZ1, WHRN, RGMA, RNF150, JPH1, SLC20A1, KCNC1, LAX1, CFAP45, TPD52L2, TMEM218, OSR1, MZB1, ACAT2, NCMAP, PMAIP1, ORM2, KLHL24, RAP1GAP, ZNF165, IGFBP3, DUSP5, DMP1, LONRF1, DTL, AOX1, BAIAP2L1, SDE2, SLC37A4, HRH2, FOXR2, DLC1, ZNF343, PLEKHA1, BOP1, PDZD2, MTCH2, BLOC1S5, POLE, PPIF, DHRS2, MPO, SLC22A25, PDE5A, CLDN11, NEIL3, URB2, RRP9, HECW2, TTLL9, UBQLN4, FANCL, SYNPO2, RNF125, UBTD2, ART1, BBC3, MKI67, TK1, YAE1, IRS2, SLC6A19, PARP1, GPR65, ECT2L, H2BC9, STAB1, NGEF, PYGM, SELE, CELF3, PRDX1, CPA4, INO80C, RMI2, ZDHHC22, VPS37B, ATP5F1A, CDKN2B, TLR9, AKR1B1, NUP62, SELENOO, ERMP1, DNAI3, ATP6V0D2, NBL1, LDAH, CFAP68, AKAP12, PDIA5, MRPL32, TAGLN, SRGN, SHISA7, MLF1, FOXRED2, PLA2G4E, PRR7, PHGDH, ST6GAL1, CHCT1, CPSF3, RBFOX2, CSRNP1, CD55, HLA-DRA, RIF1, VTA1, CHST6, SEPTIN4, BMF, CGAS, MTX3, STMN4, ORC6, NUGGC, SELENOP, ZIC3, NDUFB3, SCN5A, SLAMF7, GABRP, MTFP1, DNAJA1, SASS6, TONSL, LYPD6, PPP2R3C, PTPN13, UGGT1, SHQ1, KIF1A, UQCRHL, CD33, TMEFF1, POGLUT2, CKAP5, NPTX1, PSD, EHHADH, SUV39H2, TTC24, SLC30A9, RACGAP1, PPP2R2B, AKAIN1, SCN9A, MAP2K3, DCLRE1B, FASTKD3, SEMA6C, KLHL12, DENND2B, BTBD10, SMAD6, MAGEA8, H3C2, N4BP3, PHF19, ZNF732, ANGPT1, RPP25, FAM228B, DCTPP1, DIAPH3, ZMYM4, PCNA, MSANTD4, FBN1, PDK1, ITPR2, CISD3, LRRFIP1, IL24, ZCCHC17, UBA6, CENPM, CHTOP, FAM229A, FEN1, KCNJ5, TENM2, LAMA5, EIF3M, EIF2S1, AKAP3, RNF103, TUBA1B, FBXO40, SLC35A2, ZNF516, TBC1D8B, ZNF302, TBX15, ITGB1BP2, KCND1, SLC5A3, IGSF10, CHEK2, ADM2, DDX46, EBF4, LIN28B, CCDC74B, NLGN4X, REEP3, MIDN, MIS18A, NMNAT2, PPP2R5D, TAF1L, MAN2A2, CNTNAP3, GRIA3, C5AR1, CFAP210, SERPINI2, UCK2, OMA1, FURIN, GRIP2, TUBA1C, ZC3H14, CD59, CNTNAP5, CENPU, NOS1, ERCC4, ERH, TMEM233, SHISA9, ALG14, NFIL3, MBOAT7, GEN1, PRSS27, HELLS, PKMYT1, HBP1, CCDC39, SOX17, PNCK, MAB21L4, ZFY, PIK3R1, PABPC4L, HIVEP3, LMO3, TMEM106C, SPP1, TGDS, PTGER4, MCM3, TMCO1, MMP12, TMX1, AURKA, TIA1, RSPO3, UGDH, CXXC1, MYF5, PRKCG, VCX3B, KIF22, ATF3, CAPS2, MRPS11, CLIP4, HSBP1, GARIN5B, SLC1A5, EXO1, NUPR1, LHX1, HLA-DMA, ITIH1, GTF2H3, MRGPRX1, GAD2

Column: mmc2.xls-Tab_2-List_of_differentially_expressed_genes_between_human_FL_HSC_MPP_vs_LMPP
Genes (593): UNC13D, KIF26A, NLRP1, KLHL3, RBM38, CSF1R, ZSWIM5, MILR1, SOCS3, MN1, ANO9, FKBP10, THBS1, E2F2, NHSL1, WWC2, DGKE, HECW2, TRIB3, SYTL4, H2AC8, BEX1, H4C4, ALDH1A1, EPHB6, PCBP4, H1-3, PRKCZ, HLF, FERMT2, SELENOP, CFH, FAAH2, TSPAN18, DLL4, TRIP10, CRYL1, SLC23A1, RTN4R, LIMCH1, MNMIP1, HIVEP3, OSBPL3, CENPF, FAM171A1, P3H2, CTTN, CHCT1, NPL, SLC25A30, HS3ST1, BCAR1, SPNS3, PLEKHG1, ZDBF2, NPHP3, SDK2, H3C11, LDB2, NTS, TPM2, AFF3, SLC9A9, MTARC2, KALRN, PIK3AP1, FGFR1, GGTA1, CCL3, SPTLC2, ARHGEF15, ATXN1, ST6GAL1, TGFBR3, SCN3A, CALN1, LPAR6, SYDE1, CSF2RB, SYTL2, ADA, PPFIBP1, CAVIN1, HOOK1, TNS2, DTX3, PXDN, MID1, H2AC14, PROCR, HOXB6, PLCB4, H3C10, PLOD2, IL6ST, CTSL, MANSC1, FAM124B, FAM184A, MKI67, H4C8, CES4A, ACKR5, PHLDA1, NFATC4, NCAPD3, WNK3, ARHGAP31, EPHA2, RUNX2, IGFBP3, ESPL1, MAF, NXF3, PRKAR2B, ITGA6, TAL1, COL6A2, ECSCR, PDLIM7, ACKR3, SLC40A1, NRP1, COL9A2, RPS6KA2, NT5E, ZFP69, LY86, HOXB2, PHACTR2, UGCG, PRICKLE2, AASS, FCGRT, PPP1R14C, THSD1, NKG7, ADGRF5, MTSS1, SASH1, EFNB1, AKAP12, PLEKHG4B, TNNI2, MAP3K6, MYH10, PALM, AVP, GIMAP8, ZNF683, DLC1, CLNK, IL17RA, TUBB4A, NLGN2, CITED4, ARK2C, CEBPA, PPP1R9A, H2AC25, PEAR1, MPP3, ITPRIP, ICA1, TASL, CAPG, HSPG2, CAPN2, GMPR, RABGAP1, F2R, COL4A1, RFTN1, RGL1, BAHCC1, H4C5, FREM1, PRCD, IRF1, TTN, ADCY4, EPAS1, ADGRE5, H3C15, CDK6, CD3D, EPPK1, FAAH, LDOC1, MMRN2, ESAM, ITGAL, MCF2L, CACNA2D3, ITPR3, GPR162, TCF4, FNDC9, JCHAIN, NOTCH1, RAPGEF2, BCL9, CORO2A, FCN2, JAKMIP2, RAB27B, SEMA4C, PLVAP, TMEM163, SELENON, VPREB1, DNASE1L3, FAT4, XYLT1, PLPP3, LYVE1, CRLF2, F8, DLGAP5, FKBP9, TEK, PLBD2, PLEKHG5, IFITM3, RASSF8, MEIS1, CNN3, LRIG3, DOK6, TNFRSF25, LTB, TPM4, FYB1, ARMCX2, ARAP3, AFDN, IKZF2, DZIP1, LTBP3, H3C14, RGS10, UACA, PRCP, NREP, MCAM, SHE, TLX1, GAS7, NYNRIN, CRYBG3, ADCY6, STAB2, PBX1, LDLRAP1, CAST, RBP1, CD99, ROBO4, PRAM1, SGCB, PTPN21, YES1, GRK5, LTBP1, ADAM9, PHLDB2, TTC7A, ACACB, EPSTI1, ACSS2, HIPK2, FEZ1, P2RY14, PTK2, LSP1, RIPOR3, IFITM10, NID1, MYO1C, GPRASP3, MPDZ, SMAD6, FGD5, FZD4, SUCLG2, PDE2A, APLNR, MPPED2, DAB2, KCNA4, SRGAP1, CRACR2B, IRF8, COL5A1, AFF1, MSRB3, MYO1G, ALPK2, SLC2A5, ADGRE2, MAPK12, DDAH1, FCN3, MYOM2, NBPF20, SFMBT2, CD22, MPO, TNFSF4, GNG2, SPATC1, TLR6, MAP4K2, TIE1, SKAP1, SMTN, ENAH, MS4A14, FGFR3, SLC22A5, USP15, PXDC1, FLT1, GOLGA8B, NUDT16, UAP1L1, VASH1, CLEC1B, SIRPA, ADAT2, DIPK1B, NRP2, ST6GALNAC5, STAB1, GATA2, ATRNL1, LAT2, RAG1, ACY3, AGBL3, PAG1, LPO, PDE1A, TGFBR2, HNRNPLL, CASZ1, PREX2, DOCK6, SOX18, BHLHE40, H2BC14, SLC43A2, P3H3, UBE2E2, ZNF467, NPDC1, CAV1, NRG3, MUC5B, IGFBP4, CD7, CST3, CEMIP2, TNFRSF14, CD44, SLC2A10, EFNB2, H2BC18, BCL2, LRBA, SASH3, HOXB4, MLLT3, PTAFR, MAP1A, ALS2, CD4, MMRN1, PTX3, CDH5, CLEC11A, GASK1B, SEMA6A, IL2RG, ACER2, KDR, GABBR1, NFIB, H2BC15, H3C6, FGD1, H2AC17, GOLGA6L10, KRT18, TMTC3, ZFPM1, NIN, BMF, DIP2C, RAP1GAP2, ECM1, TIMP3, ABCA2, A2M, BSPRY, PRDM16, CDC42BPA, SATB1, DUSP10, MED13L, UHRF1, H4C3, ADAM22, TBX2, MUC1, COBLL1, COL4A2, PPP1R26, OIT3, LIMS2, MYO10, RAMP2, RAB40B, GRAMD4, CCDC141, GJC2, CCDC62, CCDC175, KIAA0513, P2RY13, CYTH4, MINK1, CDC42BPB, RFX8, LAMA3, SMAD9, H2AC21, IGLL1, DCHS1, MYCT1, EBF1, UMODL1, RCN3, TOP2A, CLEC9A, CFAP210, ZNG1F, RHOH, SKI, SHD, DSC2, MS4A1, HIC1, SPIRE1, HK3, PCDH17, CD36, MTSS2, H2AC4, ITGAX, PACSIN1, NPR3, NR5A2, DRC11, CYGB, S100A16, RAB3IL1, NPR1, ST8SIA3, TRAT1, GIMAP4, FBXL7, CFP, H1-2, NUSAP1, HSH2D, H3C4, TCIM, RIN2, GLI2, INPP4B, AGPAT4, CCR7, TRPV6, OCLN, VEGFA, SESN3, STYXL2, KIF20A, TBK1, SNX33, CNTN5, PTPRB, CKB, SPON2, NKAIN2, GSTM3, RAPH1, CCNB2, GYG2, NPTX2, AFAP1L1, H4C6, ZNRF3, FBN1, PLA2R1, LY9, ADAM8, BEND6, NIBAN3, NHERF2, MRC1, MICALL2, SOAT2, CCND1, MAPK11, ID1, SUN2, TRIM46, BCL6, HOXB3, NFIL3, ANKAR, CD3E, MAP1LC3B2, H1-5, GGT7, BTNL9, CAMSAP2, UNC13B, KIAA1217, TCEA2, CD40, GPAT3, CAVIN2, HMGA2, CALML4, LAMB2, HIF3A, FLT4, MAN1C1, EGFL7, SHC2, MTERF2, ADAMTSL4, LRRC32, BRI3BP, RTL5, RAPGEF3, TRPM2, SLC48A1, LEF1, SYT14, HLX, SERPINB7, ZNF423, CXCR4, SORBS1, CYBB, TNFSF10, GNA14, PLXDC2, ATN1, RUNX1, TM4SF1, CASKIN2, CRHBP, SCARF1, SMARCA2, ADGRA2, MGAT4B, TSPAN9, SERPINB9, ZAP70, LINGO2, LCK, EMCN, ACE, TEAD2, MZB1, TSPOAP1, IFNLR1, INPP5F, NRIP1, SPOCK2, FXYD6, ITM2A, DLG3, BMP6, NKX2-3, ACP5, LMTK1, ATP1B1

Column: mmc2.xls-Tab_2-Unnamed_7
Genes (603): H4C3, TEAD2, CALN1, NPR1, FBXL7, LTB, LDB2, AFF3, BCL9, AGBL3, DIPK1B, MYCT1, TGFBR2, MEIS1, CD22, SLC48A1, ZNF683, TNFSF4, SLC2A5, CD3D, MMRN2, NTS, TCF4, ZNRF3, SDK2, ESPL1, BSPRY, COL4A2, DRC11, RTN4R, RFX8, TMTC3, ALDH1A1, CCL3, BRI3BP, TBK1, EMCN, PCDH17, SMARCA2, RAPGEF2, H2AC17, PIK3AP1, MCAM, ADAM8, ATRNL1, KCNA4, NUSAP1, LAMA3, ENAH, GSTM3, SOAT2, CCDC175, NPHP3, LSP1, CRHBP, ADAM22, AVP, NT5E, KRT18, SKAP1, CDH5, FGFR3, SPATC1, AFDN, FCN3, SORBS1, DSC2, CFH, PTAFR, FAM124B, CAPN2, MAF, CENPF, PXDC1, CDC42BPA, FAM171A1, CEMIP2, TNFRSF25, CASKIN2, H2AC8, ADAMTSL4, BTNL9, TIE1, TPM2, LIMS2, NCAPD3, SHE, CFP, SFMBT2, BCL6, IL2RG, TM4SF1, COL4A1, ARAP3, TPM4, RIPOR3, PALM, IRF1, IKZF2, AKAP12, FLT4, GPR21, PXDN, DTX3, MINK1, NLGN2, IL17RA, ACKR5, KDR, NIBAN3, CCNB2, IFITM3, H3C14, ID1, SLC23A1, SMAD6, HOXB4, ADGRE5, UBE2E2, ARHGAP27, CLNK, MNMIP1, SASH3, UAP1L1, GJC2, LRIG3, PLVAP, PRICKLE2, SLC25A30, HIVEP3, H3C4, TRIB3, APLNR, MPPED2, HMGA2, LTBP1, CHCT1, PLEKHG1, RFTN1, ZAP70, FXYD6, JAKMIP2, NRG3, NOTCH4, SERPINB9, CKB, ADGRF5, MUC5B, RAPH1, RAPGEF3, PPFIBP1, PDE1A, FGD1, SIRPA, TMEM163, LTBP3, DIP2C, KIF20A, TLR6, ST8SIA3, FKBP10, CYGB, GAS7, MAPK12, LAIR1, IFITM10, IGLL1, BCAR1, CRYL1, MAPK11, BAHCC1, EPSTI1, RCN3, MKI67, MANSC1, GOLGA6L10, CST3, H2AC21, OCLN, CAMSAP2, NBPF20, JCHAIN, ECSCR, ZNF423, SKI, HECW2, LCK, DAB2, PHLDB2, XYLT1, ARK2C, ACE, MCCC2, ANKAR, WWC2, H2AC4, ITGA6, HIPK2, GMPR, MED13L, NIN, H2BC15, MAP1A, IFNLR1, TRIM46, ICA1, SEMA4C, GATA2, ALS2, F2R, COL6A2, PTPRB, MPP3, PAG1, UMODL1, SLC2A10, KLHL3, H2BC14, NFATC4, HNRNPLL, GRK5, UHRF1, LYVE1, CAVIN1, IL6ST, H3C10, SRGAP1, MPDZ, CLEC11A, TTN, SNX33, PPP1R26, PRAM1, PLBD2, BMP6, P3H2, ANO9, S100A16, ARHGAP31, SUCLG2, EPAS1, H3C6, CDK6, TSPOAP1, PRKCZ, ZDBF2, CD44, DUSP10, CORO2A, DLL4, LAT2, CASZ1, CFAP210, ACKR3, CD4, SLC9A9, NFIL3, CD40, ST6GAL1, ADCY4, TRAT1, A2M, GYG2, MYO1C, NFIB, HSH2D, ZFP69, LPAR6, DLG3, FNDC9, RGL2, AFF1, PRDM16, HIC1, SYTL4, PLXDC2, RASSF8, NXF3, FYB1, RBFOX2, GPR162, ARMCX2, CACNA2D3, GOLGA8B, CDC42BPB, NRP2, FGD5, SESN3, TNFRSF14, ADAM9, CCDC141, CCR7, LMTK1, TBX2, PDLIM7, DZIP1, PEAR1, H4C4, H1-5, GNA14, PDE2A, SATB1, AFAP1L1, TEK, KIAA0513, PBX1, MCF2L, PLPP3, LEF1, HS3ST1, COL5A1, RPS6KA2, TSPAN9, H2AC14, HOXB2, USP15, CXCR4, DLC1, RIN2, FLT1, CD3E, IRF8, INPP5F, MILR1, CYBB, FAT4, NPDC1, MAP1LC3B2, ITGAL, CAVIN2, H3C2, TCIM, BCL2, MZB1, PLA2R1, NRP1, LAMB2, GABBR1, CCDC62, H4C8, PROCR, SHC2, GLI2, HK3, EFNB2, ACACB, RUNX1, SCN3A, ESAM, RTL5, PTPN21, CYTH4, RAMP2, ST6GALNAC5, SPTLC2, TNS2, LIMCH1, DGKE, UGCG, CTSL, FGFR1, TRPM2, H2AC25, ADGRE2, MLLT3, PLEKHG4B, VASH1, EGFL7, NYNRIN, CLEC1B, TGFBR3, MUC1, TJP1, SGCB, NLRP1, IGFBP3, CEBPA, RBM38, CSF2RB, CTTN, YES1, MN1, ARHGEF15, TRIP10, SASH1, BEX1, MS4A14, PLOD2, MSRB3, PRCD, MYH10, SLC22A5, ADA, ADAT2, LRRC32, PHACTR2, SHD, UACA, NKX2-3, ZNG1B, NKG7, UNC13B, LDOC1, VPREB1, ATXN1, F8, NOTCH1, MGAT4B, NID1, TNFSF10, RGL1, THBS1, PTX3, AASS, KIF26A, PHLDA1, SMAD9, RAB27B, CLEC9A, H2BC18, TTC7A, EBF1, CD7, MAP4K2, H3C11, RUNX2, CES4A, ITM2A, SOCS3, CALML4, ATN1, MICALL2, IGFBP4, TLX1, HIF3A, RHOH, ZSWIM5, NPL, MYO1G, P2RY14, GPRASP3, RAB40B, HOXB6, NUDT16, STAB2, TOP2A, VEGFA, ITPR3, DLGAP5, ATP1B1, ACER2, FKBP9, SPOCK2, SYDE1, TSPAN18, PREX2, EPHB6, RBP1, RAP1GAP2, NRIP1, SYT14, CD36, AGPAT4, GNG2, GGTA1, ACSS2, SPIRE1, MAN1C1, CAV1, DNASE1L3, SERPINB7, EFNB1, SELENON, FREM1, H1-2, SYTL2, PTK2, THSD1, SELENOP, GRAMD4, HSPG2, RAB3IL1, H3C15, ECM1, ADCY6, RAG1, CAST, HOXB3, MPO, FAM184A, E2F2, COL9A2, TUBB4A, FAAH, PPP1R9A, LY9, TIMP3, PPP1R14C, ACP5, SLC43A2, LRBA, MAP3K6, KIFC1, UNC13D, SOX18, H4C5, P3H3, NR5A2, ZFPM1, PACSIN1, MYO10, LINGO2, BHLHE40, EPHA2, CSF1R, H4C6, COBLL1, DOCK6, MYOM2, FLOT1, FZD4, SUN2, HLX, RGS10, FCGRT, CCND1, NHERF2, SPNS3, OSBPL3, PRCP, TAL1, GPAT3, SMTN, LDLRAP1, GIMAP4, SYNGAP1, KIAA1217, OIT3, MMRN1, NPTX2, TCEA2, HOOK1, TNNI2, SCARF1, MTSS1, NPR3, GGT7, NKAIN2, BEND6, INPP4B, DDAH1, SEMA6A, P2RY13, GASK1B, PLCB4, LY86, H1-3, CITED4, CAPG, EPPK1, FEZ1, ROBO4, ACY3, NREP, HLF, ZNF467, DOK6, ALPK2, GIMAP8, CNN3, KALRN, WNK3, BMF, HLA-DMA, PLEKHG5, ADGRA2, CNTN5, ITGAX, MTSS2, MS4A1, CRACR2B, PCBP4, ITPRIP, FERMT2, CRYBG3, CD99, LPO, MRC1, ABCA2, TRPV6, NHSL1, FCN2, PRKAR2B, FAAH2, SPON2, STAB1, MID1, CRLF2, FBN1, TASL, DCHS1, SLC40A1, MTERF2
